Source: Rummagene, which extracts columns of genes from supplementary tables. Genes are given as human symbols even where the study used another organism, and not in the table's order.

Genes (6): ANO5, KYAT3, NF1, OR4F6, SPATA31A6, ZNG1F
Column: 12672_2025_Article_4038.nxml-Table_2-Gene_Symbol

Paper: PMC12748316
